Paper: PMC12668828
Source: Rummagene, which extracts columns of genes from supplementary tables. Genes are given as human symbols even where the study used another organism, and not in the table's order.

Column: ijo-68-01-05819.nxml-Table_I-Target
Genes (18): GOLPH3, ACSL4, FBXO31, SIRT3, GLS, METTL16, TFAP2A, AKT1, TP53, TFRC, RUNX3, METTL3, STAT3, STAMBPL1, AKR1C1, IDH1, SHARPIN, ACSL3

Column: ijo-68-01-05819.nxml-Table_II-Biomarker
Genes (13): TFRC, SLC7A11, ACSL4, SCD, ACSL3, CHAC1, LPCAT3, GPX4, IDH1, STARD7, DHODH, ATF4, GCH1
